Paper: PMC12516043
Gene lists read by software from the paper's tables and supplementary files (Rummagene). Names were converted to human gene symbols, whatever the organism studied; row order is not kept.

Column: main.nxml-Table_5-Unnamed_0; mmc1.pdf-0-Unnamed_0
Genes (19): KRT1 KRT10 KRT14 KRT15 KRT16 KRT17 KRT18 KRT19 KRT20 KRT23 KRT24 KRT25 KRT26 KRT27 KRT3 KRT4 KRT5 KRT7 KRT9
